Paper: PMC6048121
Gene lists read by software from the paper's tables and supplementary files (Rummagene). Names were converted to human gene symbols, whatever the organism studied; row order is not kept.

Column: 41598_2018_Article_29153.nxml--Gene
Caption: by its integrative analysis. However, only four of the seven DE miRNAs (let-7b-5p, let-7c-5p, miR-210-**3**)  Top target genes for the seven differentially expressed miRNAs in the Death/CLD group of CDH childrenSEMA4GSOCS1UNC5ATBKBP1HMGA1IGF2BP2KCNC4SLC6A1POU2F2EGR3VAV3ACSL6THBS1TGFBR1MEF2DADCY9RAB5BABCC5NRTNESPL1GNG5ERCC6QARSAKR1B10HTR1ENGFIL8RANBP2TP53NRASCHUKPAK1POLR2DCASP3NUP98RB1CDKN1ACCND1STAT3MAP3K1ITGB3MAP3K7IP2
Genes (41): POU2F2, VAV3, RAB5B, EGR3, HMGA1, SOCS1, MEF2D, POLR2D, NUP98, GNG5, ERCC6, SLC6A1, CCND1, MAP3K1, ACSL6, AKR1B10, TAB2, PAK1, NRAS, ESPL1, NGF, STAT3, ITGB3, THBS1, RB1, ABCC5, SEMA4G, TGFBR1, CHUK, KCNC4, RANBP2, TP53, TBKBP1, CASP3, NRTN, CDKN1A, ADCY9, CXCL8, IGF2BP2, HTR1E, UNC5A

Column: 41598_2018_29153_MOESM6_ESM.xlsx-Network_edge-Unnamed_4
Caption: Supplementary Dataset 5
Genes (158): CLASP2, CD86, COL1A1, IRS2, AFDN, ACVR2A, SH2B3, STAT3, INSR, C2, IL22RA1, CYP19A1, CCL3, SCN5A, DUSP4, DAPK1, EGR3, CBL, CACNA1D, BRF2, GNAL, CHRD, GEMIN7, NCOA1, RICTOR, HIF3A, CLDN1, RB1, MASP1, SMAD2, CHD4, CCL7, CDC14B, EDN1, CHUK, DUSP1, PRKAB2, APC2, CCND1, SGCD, CCND2, PPARA, DIAPH2, STEAP3, FGF11, BTG2, PSME1, COL5A2, GIPC1, ZNF354A, IGF1, DUSP9, COL4A2, MAP3K1, FAS, ADRB1, DUSP16, TGFBR1, PAX3, PIAS4, FZD4, MYB, TP53, PAG1, MED6, IL13, POLR3D, ACTA1, SOCS1, NTRK3, NLK, ADRB2, PPARGC1A, COL15A1, CDKN1A, NKD1, RRM2, CACNG4, ACVR1B, EGLN2, COL24A1, THBS1, DMD, CCR7, GAB2, HMGB1, ADIPOR2, DVL3, ACSL6, RANBP2, CD59, ATP2A2, CBFA2T3, EEF2K, CHD9, ITGB3, RORC, ADCY9, IKBKE, TAF5, CRY2, PAK1, IL10, RNF8, IL6, DUSP3, COL4A6, HMGA1, IGF1R, ITGB8, AHCTF1, GABBR2, COL3A1, GNG5, COL4A1, MAPK6, CTSC, POU2F2, E2F5, EPHA4, ABL2, CCL22, COL1A2, PDGFB, MED8, GHR, DMP1, CHD7, NUP98, ACVR1C, POLR2D, CASP3, ANAPC13, ERCC6, CACNA1E, E2F6, COPZ1, MAPK1, ADRB3, GDF6, SOCS4, EGLN3, SENP2, NRAS, COL4A5, NGF, DICER1, BCL2L1, ESPL1, MAP3K3, MEF2D, ARHGEF15, ATP2B4, B3GAT3, CDC25A, EPHA3, ACVR2B, E2F2

Column: 41598_2018_29153_MOESM6_ESM.xlsx-Network_edge-Unnamed_6
Caption: Supplementary Dataset 5
Genes (145): MAP3K1, RNF8, RANBP2, RDX, ITGB3, DTX2, PPARGC1A, HIF3A, TNFAIP3, NRAS, IL10, VAV3, MAP3K3, PLA2G3, ZNF354A, UTRN, PPP3CA, ZBTB7A, SENP2, HTR1E, SOCS4, NGF, TAF9B, OPRM1, CREM, SEC24C, AFDN, VANGL2, MAPK6, CNOT6L, SCD, IGF1R, COL4A1, HTR4, SH2B3, CACNA1D, E2F6, SGCD, WNT1, CCR7, TP53, COL3A1, ERCC6, STAT3, COL4A5, RNMT, TNKS, ADRB2, SYNGAP1, ATP2B4, NCOA1, RORC, TNFRSF1B, NKD1, MED6, CDC14B, NRK, CACNG4, COPZ1, PRKAB2, ADRB3, CCND2, MED8, TBKBP1, ELP1, MASP1, RB1, PAX3, PSME1, SMC1A, PPP1R12B, ULK2, MAP4K3, DMD, PPARA, PAK1, SCN5A, FZD4, IL6, TGFBR1, ESPL1, SLC20A1, ACVR2B, E2F5, DIAPH2, CLASP2, GNG5, CCND1, INSR, HMGB1, POLR2D, EDN1, ATP2B1, FAS, UNC5A, IL22RA1, MAP4K4, ZFYVE16, TSC1, COL1A2, CAP1, POU2F2, ZNF248, ACVR2A, TAF5, DTX1, RPS6KA3, CASP3, POLR3D, COL4A2, ITGB8, TARBP2, FASLG, MAPK1, THBS1, COL4A6, SMARCC1, MYB, GDF6, SMAD2, DVL3, SPTBN4, ATP2B3, OSMR, EPHA3, RALB, E2F2, PCYT1B, IL13, RICTOR, SOCS1, CDKN1A, EPHA4, IRS2, GAB2, ZNF431, RASGRP1, PDGFB, PIAS4, PAPPA, NXT2, NLK, NTRK3, GNAL, NUP98
